Paper: PMC7817261
Gene lists read by software from the paper's tables and supplementary files (Rummagene). Names were converted to human gene symbols, whatever the organism studied; row order is not kept.

Column: ECAM2021-6637513.nxml--Gene_ID
Caption: expression of selected genes associated with the hair cycle based on the previous study (**Table 5**)  Expression of 27 selected hair cycle-associated genesADCY7BMP2BMP7BNC1BNC2CCNA2CYP1A1CYP1B1CYP27B1DKK3FGF18FGF5FZD10FZD3HSD17B14JAG1MMP7MSX2SFRP1SFRP2SOX10TCF7TGFB2THBS2VDRWNT3WNT5A
Genes (27): ADCY7 BMP2 BMP7 BNC1 BNC2 CCNA2 CYP1A1 CYP1B1 CYP27B1 DKK3 FGF18 FGF5 FZD10 FZD3 HSD17B14 JAG1 MMP7 MSX2 SFRP1 SFRP2 SOX10 TCF7 TGFB2 THBS2 VDR WNT3 WNT5A
